Gene lists read by software from the paper's tables and supplementary files (Rummagene). Names were converted to human gene symbols, whatever the organism studied; row order is not kept.

Genes (14): UGT1A1 CYP1A1 CYP2C9 ARNT CYP2B6 UGT2B7 CYP2D6 NR1I2 CYP3A4 SLCO1B3 CYP1A2 GSTA1 SLC10A1 UGT2B4
Column: biot0006-0554.nxml--Gene
Caption: As reported in **Table 2**  Effect of medium flow on expression of detoxification genesa)CYP1A1CYP1A2CYP2B6CYP2C9CYP2D6CYP3A4UGT1A1UGT2B4UGT2B7GSTA1NTCPOATP1B3MDR1MRP2AhRARNTCARPXRGR

Paper: PMC3123466
